Paper: PMC4687438
Source: Rummagene, which extracts columns of genes from supplementary tables. Genes are given as human symbols even where the study used another organism, and not in the table's order.

Column: ijmm-37-01-0047.nxml--Gene
Caption: on the threshold cycle (Ct) and normalized to the reference gene glyceraldehyde-3-phosphate dehydrogenase (GAPDH). **Table I**  Sequences of the primer sets used in the reverse transcription-quantitative polymerase chain reactioncTnTGATA4MEF2CNOTCH2DLL1HES1BAXBCL-2GAPDH
Genes (8): BAX DLL1 GAPDH GATA4 HES1 MEF2C NOTCH2 TNNT2
